Paper: PMC13338933
Source: Rummagene, which extracts columns of genes from supplementary tables. Genes are given as human symbols even where the study used another organism, and not in the table's order.

Column: v1.xml-Table_1-Gene_Name
Genes (24): ADCY2 ADSS2 ALDH1A3 AP2B1 BIN1 CHCHD4 CNOT12 COBLL1 CPT1A EIF1AD EXOC6B FIS1 GPATCH8 KHSRP KRAS KRT8 NCAPH NIPSNAP1 PKM PYGL SEC24D TACSTD2 UBR4 VAV2
